Source: Rummagene, which extracts columns of genes from supplementary tables. Genes are given as human symbols even where the study used another organism, and not in the table's order.

Genes (564): ABCB7, ABCD1, ACOT9, ACSL4, ACTRT1, ADGRG2, AFF2, AGTR2, AIFM1, AKAP14, AKAP17A, ALAS2, ALG13, AMER1, AMMECR1, AMOT, ANOS1, AP1S2, APEX2, APLN, APOO, APOOL, AR, ARAF, ARHGAP4, ARHGAP6, ARHGEF6, ARHGEF9, ARL13A, ARMCX1, ARMCX3, ARMCX4, ARMCX5-GPRASP2, ARMCX6, ARSD, ARSL, ARX, ASB11, ASB9, ASMT, ASMTL, ATG4A, ATP11C, ATP2B3, ATP6AP1, ATP6AP2, ATP7A, ATRX, AVPR2, BCAP31, BCLAF3, BCOR, BCORL1, BEX2, BEX3, BEX4, BEX5, BGN, BMP15, BMX, BRCC3, BRWD3, C1GALT1C1, CA5B, CAPN6, CASK, CBLL2, CCDC120, CCDC160, CCDC22, CCNB3, CCNQ, CD40LG, CD99, CD99L2, CDK16, CDKL5, CENPI, CEP290, CETN2, CHIC1, CHM, CHRDL1, CHST7, CITED1, CLCN4, CLCN5, CLDN2, CLDN34, CLTRN, CNGA2, CNKSR2, COL4A5, COL4A6, COX7B, CRLF2, CSF2RA, CSTF2, CT83, CTAG1A, CTPS2, CUL4B, CXorf38, CXorf58, CYBB, DACH2, DCAF12L1, DCAF8L1, DCAF8L2, DDX3X, DDX53, DGAT2L6, DHRSX, DIAPH2, DIPK2B, DKC1, DLG3, DMD, DNAAF6, DNASE1L1, DOCK11, DRP2, DUSP9, DYNLT3, EBP, EDA, EDA2R, EFHC2, EFNB1, EGFL6, EIF1AX, EIF2S3, ELF4, ELK1, EMD, ENOX2, ERCC6L, ESX1, F8, F9, FAAH2, FAM120C, FAM133A, FAM156A, FAM156B, FAM199X, FAM3A, FAM47A, FAM47B, FAM47C, FAM50A, FAM9A, FAM9B, FAM9C, FGD1, FGF13, FGF16, FHL1, FLNA, FMR1, FOXO4, FRMD7, FRMPD3, FRMPD4, FTSJ1, FUNDC1, FUNDC2, G6PD, GAB3, GABRE, GDPD2, GEMIN8, GK, GLA, GLOD5, GLRA2, GNL3L, GPC3, GPC4, GPKOW, GPM6B, GPR82, GPRASP1, GPRASP2, GRIA3, GRIPAP1, GRPR, GSPT2, GTPBP6, GUCY2F, GYG2, HAUS7, HCCS, HCFC1, HDAC6, HDAC8, HDX, HMGB3, HMGN5, HPRT1, HS6ST2, HSD17B10, HTATSF1, HUWE1, IDH3G, IDS, IGBP1, IGSF1, IKBKG, IL13RA1, IL13RA2, IL1RAPL1, IL1RAPL2, IL3RA, IL9R, INTS6L, IQSEC2, IRAK1, ITIH6, ITM2A, JADE3, KANTR, KCND1, KDM5C, KDM6A, KIAA1210, KIF4A, KLF8, KLHL13, KLHL15, KLHL4, KRABD4, L1CAM, LAGE3, LAMP2, LANCL3, LAS1L, LDOC1, LHFPL1, LOC100533997, LOC101059915, LONRF3, LRCH2, LUZP4, MAGEA1, MAGEB1, MAGEB10, MAGEB16, MAGEB17, MAGEB18, MAGEB5, MAGEC3, MAGED1, MAGED2, MAGED4B, MAGEE1, MAGEH1, MAGIX, MAGT1, MAMLD1, MAOA, MAOB, MAP3K15, MAP7D2, MAP7D3, MBNL3, MBTPS2, MCF2, MCTS1, MECP2, MED12, MID1, MID1IP1, MID2, MMGT1, MORC4, MOSPD1, MOSPD2, MPP1, MSL3, MSN, MTCP1, MTM1, MTMR1, MXRA5, NAA10, NALF2, NAP1L2, NAP1L3, NBDY, NCBP2L, NDP, NDUFB11, NEXMIF, NHS, NHSL2, NKAP, NKRF, NLGN3, NLGN4X, NONO, NOX1, NR0B1, NRK, NUDT10, NUDT11, NUP62CL, NXF3, NXT2, NYX, OCRL, OFD1, OGT, OPHN1, OPN1MW, OTUD5, P2RY4, P2RY8, PABIR2, PABIR3, PABPC5, PAGE5, PAK3, PBDC1, PCDH19, PCYT1B, PDHA1, PDK3, PDZD4, PFKFB1, PGK1, PGRMC1, PHEX, PHF6, PHF8, PHKA1, PHKA2, PIGA, PIM2, PIN4, PIR, PJA1, PLAC1, PLCXD1, PLP2, PLS3, PLXNA3, PLXNB3, PNCK, PNMA3, PNMA6E, PNPLA4, POLA1, PORCN, POU3F4, PPEF1, PPP1R2C, PPP1R3F, PPP2R3B, PQBP1, PRAF2, PRDX4, PRICKLE3, PRKX, PRPS1, PRPS2, PRR32, PRRG1, PTCHD1, PUDP, PWWP3B, RAB33A, RAB40A, RAB40AL, RAB9A, RAB9B, RADX, RAI2, RAP2C, RBBP7, RBM10, RBM3, RBM41, RBMX, RBMX2, REPS2, RIBC1, RLIM, RNF113A, RNF128, RP2, RPA4, RPGR, RPL10, RPL36A-HNRNPH2, RPL39, RPS4X, RPS6KA3, RPS6KA6, RRAGB, RS1, RTL3, RTL5, RTL8A, RTL8B, RTL8C, RTL9, SAT1, SCML1, SCML2, SEPTIN6, SERTM2, SH2D1A, SH3BGRL, SH3KBP1, SHOX, SHROOM2, SHROOM4, SLC10A3, SLC16A2, SLC25A14, SLC25A43, SLC25A5, SLC25A53, SLC25A6, SLC35A2, SLC38A5, SLC6A8, SLC9A6, SLC9A7, SLITRK2, SLITRK4, SMARCA1, SMIM10, SMIM10L2A, SMIM10L2B, SMS, SNX12, SOWAHD, SOX3, SPACA5B, SPANXC, SPANXD, SPANXN2, SPANXN3, SPANXN5, SPIN2B, SPIN3, SPIN4, SPRY3, SRPX, SRPX2, SSR4, SSX4B, STAG2, STARD8, STEEP1, STK26, STS, SUPT20HL1, SUPT20HL2, SUV39H1, SYAP1, SYP, SYTL4, SYTL5, TAB3, TAF1, TAF7L, TAF9B, TBC1D25, TBC1D8B, TBL1X, TCEAL1, TCEAL3, TCEAL8, TCEAL9, TCEANC, TENM1, TEX13A, TEX13B, TFDP3, TFE3, THOC2, TIMM17B, TIMM8A, TIMP1, TKTL1, TMEM164, TMEM185A, TMEM187, TMEM255A, TMEM47, TMLHE, TMSB15A, TMSB15B, TMSB4X, TRAPPC2, TRMT2B, TRPC5OS, TSC22D3, TSPAN6, TSPAN7, TSPYL2, TSR2, TXLNG, UBA1, UBE2A, UBE2NL, UBL4A, UBQLN2, UPF3B, UPRT, USP11, USP26, USP51, USP9X, UTP14A, UXT, VAMP7, VBP1, VCF2, VCX, VCX2, VCX3A, VCX3B, VMA21, VSIG1, WAS, WDR13, WDR44, WDR45, WNK3, WWC3, XAGE3, XG, XIAP, XK, XKRX, YIPF6, ZBED1, ZBTB33, ZC4H2, ZCCHC12, ZCCHC13, ZCCHC18, ZDHHC15, ZDHHC9, ZFX, ZIC3, ZMAT1, ZMYM3, ZNF157, ZNF182, ZNF185, ZNF275, ZNF280C, ZNF41, ZNF449, ZNF630, ZNF81, ZRSR2, ZXDA, ZXDB
Column: Table13.XLSX-KS_VS_NM_X-SYMBOL
Caption: Click here for additional data file

Genes (603): ABCB7, ABCD1, ACE2, ACOT9, ACSL4, ACTRT1, ADGRG2, AFF2, AGTR2, AIFM1, AKAP14, AKAP17A, ALAS2, ALG13, AMER1, AMMECR1, AMOT, ANOS1, AP1S2, APEX2, APLN, APOO, APOOL, AR, ARAF, ARHGAP4, ARHGAP6, ARHGEF6, ARHGEF9, ARL13A, ARMCX1, ARMCX2, ARMCX3, ARMCX4, ARMCX5, ARMCX5-GPRASP2, ARMCX6, ARSD, ARSF, ARSL, ARX, ASB11, ASB9, ASMT, ASMTL, ATG4A, ATP11C, ATP1B4, ATP2B3, ATP6AP1, ATP6AP2, ATP7A, ATRX, AVPR2, BCAP31, BCLAF3, BCOR, BCORL1, BEX2, BEX3, BEX4, BEX5, BGN, BMP15, BMX, BRCC3, BRWD3, C1GALT1C1, CA5B, CAPN6, CASK, CBLL2, CCDC120, CCDC160, CCDC22, CCNB3, CCNQ, CD40LG, CD99, CD99L2, CDK16, CDKL5, CENPI, CETN2, CHIC1, CHM, CHRDL1, CHST7, CITED1, CLCN4, CLCN5, CLDN2, CLDN34, CLTRN, CMC4, CNGA2, CNKSR2, COL4A5, COL4A6, COX7B, CRLF2, CSF2RA, CSTF2, CT47B1, CT83, CTAG1A, CTPS2, CUL4B, CXorf38, CXorf49, CXorf58, CYBB, DACH2, DCAF12L1, DCAF8L1, DCAF8L2, DDX3X, DDX53, DGAT2L6, DHRSX, DIAPH2, DIPK2B, DKC1, DLG3, DMD, DNAAF6, DNASE1L1, DOCK11, DRP2, DUSP9, DYNLT3, EBP, EDA, EDA2R, EFHC2, EFNB1, EGFL6, EIF1AX, EIF2S3, ELF4, ELK1, EMD, ENOX2, ERCC6L, ESX1, F8, F8A3, F9, FAAH2, FAM120C, FAM133A, FAM156A, FAM156B, FAM199X, FAM3A, FAM47A, FAM47B, FAM47C, FAM50A, FAM9A, FAM9B, FAM9C, FGD1, FGF13, FGF16, FHL1, FLNA, FMR1, FMR1NB, FOXO4, FRMD7, FRMPD3, FRMPD4, FTSJ1, FUNDC1, FUNDC2, G6PD, GAB3, GABRE, GDPD2, GEMIN8, GK, GLA, GLOD5, GLRA2, GNL3L, GPC3, GPC4, GPKOW, GPM6B, GPR143, GPR173, GPR174, GPR82, GPRASP1, GPRASP2, GRIA3, GRIPAP1, GRPR, GSPT2, GTPBP6, GUCY2F, GYG2, H2AP, HAUS7, HCCS, HCFC1, HDAC6, HDAC8, HDX, HMGB3, HMGN5, HNRNPH2, HPRT1, HS6ST2, HSD17B10, HTATSF1, HUWE1, IDH3G, IDS, IGBP1, IGSF1, IKBKG, IL13RA1, IL13RA2, IL1RAPL1, IL1RAPL2, IL3RA, IL9R, INTS6L, IQSEC2, IRAK1, ITIH6, ITM2A, JADE3, KCND1, KDM5C, KDM6A, KIAA1210, KIF4A, KLF8, KLHL13, KLHL15, KLHL4, KRABD4, L1CAM, LAGE3, LAMP2, LANCL3, LAS1L, LDOC1, LHFPL1, LOC101059915, LONRF3, LPAR4, LRCH2, LUZP4, MAGEA1, MAGEA8, MAGEA9, MAGEA9B, MAGEB1, MAGEB10, MAGEB16, MAGEB17, MAGEB18, MAGEB5, MAGEC3, MAGED1, MAGED2, MAGED4, MAGED4B, MAGEE1, MAGEH1, MAGIX, MAGT1, MAMLD1, MAOA, MAOB, MAP3K15, MAP7D2, MAP7D3, MBNL3, MBTPS2, MCF2, MCTS1, MECP2, MED12, MID1, MID1IP1, MID2, MORC4, MORF4L2, MOSPD1, MOSPD2, MPP1, MSL3, MSN, MTCP1, MTM1, MTMR1, MTMR8, MXRA5, NAA10, NALF2, NAP1L2, NAP1L3, NBDY, NCBP2L, NDP, NDUFA1, NDUFB11, NEXMIF, NHS, NHSL2, NKAP, NKRF, NLGN3, NLGN4X, NONO, NOX1, NR0B1, NRK, NUDT10, NUDT11, NUP62CL, NXF3, NXT2, NYX, OCRL, OFD1, OGT, OPHN1, OPN1MW, OPN1MW2, OTUD5, P2RY4, P2RY8, PABIR2, PABIR3, PABPC5, PAGE4, PAGE5, PAK3, PBDC1, PCDH19, PCYT1B, PDHA1, PDK3, PDZD4, PFKFB1, PGK1, PGRMC1, PHEX, PHF6, PHF8, PHKA1, PHKA2, PIGA, PIM2, PIN4, PIR, PJA1, PLAC1, PLCXD1, PLP2, PLS3, PLXNA3, PLXNB3, PNCK, PNMA3, PNMA6A, PNMA6E, PNPLA4, POLA1, PORCN, POU3F4, PPEF1, PPP1R2C, PPP1R3F, PPP2R3B, PQBP1, PRAF2, PRDX4, PRICKLE3, PRKX, PRPS1, PRPS2, PRR32, PRRG1, PTCHD1, PUDP, PWWP3B, RAB33A, RAB40A, RAB40AL, RAB9A, RAB9B, RADX, RAI2, RAP2C, RBBP7, RBM10, RBM3, RBM41, RBMX, RBMX2, RENBP, REPS2, RIBC1, RLIM, RNF113A, RNF128, RP2, RPA4, RPGR, RPL10, RPL36A, RPL36A-HNRNPH2, RPL39, RPS4X, RPS6KA3, RPS6KA6, RRAGB, RS1, RTL3, RTL5, RTL8A, RTL8B, RTL8C, RTL9, SAGE1, SASH3, SAT1, SCML1, SCML2, SEPTIN6, SERTM2, SH2D1A, SH3BGRL, SH3KBP1, SHOX, SHROOM2, SHROOM4, SLC10A3, SLC16A2, SLC25A14, SLC25A43, SLC25A5, SLC25A53, SLC25A6, SLC35A2, SLC38A5, SLC6A8, SLC7A3, SLC9A6, SLC9A7, SLITRK2, SLITRK4, SMARCA1, SMIM10, SMIM10L2A, SMIM10L2B, SMS, SNX12, SOWAHD, SOX3, SPACA5B, SPANXC, SPANXD, SPANXN2, SPANXN3, SPANXN5, SPIN2A, SPIN2B, SPIN3, SPIN4, SPRY3, SRPK3, SRPX, SRPX2, SSR4, SSX3, SSX4B, STAG2, STARD8, STEEP1, STK26, STS, SUV39H1, SYAP1, SYN1, SYP, SYTL4, SYTL5, TAB3, TAF1, TAF7L, TAF9B, TAFAZZIN, TBC1D25, TBC1D8B, TBL1X, TCEAL1, TCEAL3, TCEAL4, TCEAL7, TCEAL8, TCEAL9, TCEANC, TENM1, TEX13A, TEX13B, TFDP3, TFE3, THOC2, TIMM17B, TIMM8A, TIMP1, TKTL1, TMEM164, TMEM185A, TMEM187, TMEM255A, TMEM47, TMLHE, TMSB15A, TMSB15B, TMSB4X, TRAPPC2, TRMT2B, TRO, TRPC5OS, TSC22D3, TSPAN6, TSPAN7, TSPYL2, TSR2, TXLNG, UBA1, UBE2A, UBE2NL, UBL4A, UBQLN2, UPF3B, UPRT, USP11, USP26, USP51, USP9X, UTP14A, UXT, VAMP7, VBP1, VCF2, VCX, VCX2, VCX3A, VCX3B, VEGFD, VGLL1, VMA21, VSIG1, WAS, WDR13, WDR44, WDR45, WNK3, WWC3, XAGE3, XG, XIAP, XK, XKRX, XPNPEP2, YIPF6, ZBED1, ZBTB33, ZC3H12B, ZC4H2, ZCCHC12, ZCCHC13, ZCCHC18, ZDHHC15, ZDHHC9, ZFX, ZIC3, ZMAT1, ZMYM3, ZNF157, ZNF182, ZNF185, ZNF275, ZNF280C, ZNF41, ZNF449, ZNF630, ZNF711, ZNF75D, ZNF81, ZRSR2, ZXDA, ZXDB
Column: Table13.XLSX-KS_VS_NF_X-ENSEMBL
Caption: Click here for additional data file

Genes (608): ABCB7, ABCD1, ACE2, ACOT9, ACSL4, ACTRT1, ADGRG2, AFF2, AGTR2, AIFM1, AKAP14, AKAP17A, ALAS2, ALG13, AMER1, AMMECR1, AMOT, ANOS1, AP1S2, APEX2, APLN, APOO, APOOL, AR, ARAF, ARHGAP4, ARHGAP6, ARHGEF6, ARHGEF9, ARL13A, ARMCX1, ARMCX2, ARMCX3, ARMCX4, ARMCX5, ARMCX5-GPRASP2, ARMCX6, ARSD, ARSF, ARSL, ARX, ASB11, ASB9, ASMT, ASMTL, ATG4A, ATP11C, ATP1B4, ATP2B3, ATP6AP1, ATP6AP2, ATP7A, ATRX, AVPR2, BCAP31, BCLAF3, BCOR, BCORL1, BEX2, BEX3, BEX4, BEX5, BGN, BMP15, BMX, BRCC3, BRWD3, C1GALT1C1, CA5B, CAPN6, CASK, CBLL2, CCDC120, CCDC160, CCDC22, CCNB3, CCNQ, CD40LG, CD99, CD99L2, CDK16, CDKL5, CENPI, CEP290, CETN2, CHIC1, CHM, CHRDL1, CHST7, CITED1, CLCN4, CLCN5, CLDN2, CLDN34, CLTRN, CMC4, CNGA2, CNKSR2, COL4A5, COL4A6, COX7B, CRLF2, CSF2RA, CSTF2, CT47B1, CT83, CTAG1A, CTPS2, CUL4B, CXorf38, CXorf49, CXorf58, CYBB, DACH2, DCAF12L1, DCAF8L1, DCAF8L2, DDX3X, DDX53, DGAT2L6, DHRSX, DIAPH2, DIPK2B, DKC1, DLG3, DMD, DNAAF6, DNASE1L1, DOCK11, DRP2, DUSP9, DYNLT3, EBP, EDA, EDA2R, EFHC2, EFNB1, EGFL6, EIF1AX, EIF2S3, ELF4, ELK1, EMD, ENOX2, ERCC6L, ESX1, F8, F8A1, F8A3, F9, FAAH2, FAM120C, FAM133A, FAM156A, FAM156B, FAM199X, FAM3A, FAM47A, FAM47B, FAM47C, FAM50A, FAM9A, FAM9B, FAM9C, FGD1, FGF13, FGF16, FHL1, FLNA, FMR1, FMR1NB, FOXO4, FRMD7, FRMPD3, FRMPD4, FTSJ1, FUNDC1, FUNDC2, G6PD, GAB3, GABRE, GDPD2, GEMIN8, GK, GLA, GLOD5, GLRA2, GNL3L, GPC3, GPC4, GPKOW, GPM6B, GPR143, GPR173, GPR174, GPR82, GPRASP1, GPRASP2, GRIA3, GRIPAP1, GRPR, GSPT2, GTPBP6, GUCY2F, GYG2, H2AP, HAUS7, HCCS, HCFC1, HDAC6, HDAC8, HDX, HMGB3, HMGN5, HNRNPH2, HPRT1, HS6ST2, HSD17B10, HTATSF1, HUWE1, IDH3G, IDS, IGBP1, IGSF1, IKBKG, IL13RA1, IL13RA2, IL1RAPL1, IL1RAPL2, IL3RA, IL9R, INTS6L, IQSEC2, IRAK1, ITIH6, ITM2A, JADE3, KANTR, KCND1, KDM5C, KDM6A, KIAA1210, KIF4A, KLF8, KLHL13, KLHL15, KLHL4, KRABD4, L1CAM, LAGE3, LAMP2, LANCL3, LAS1L, LDOC1, LHFPL1, LOC100533997, LOC101059915, LONRF3, LPAR4, LRCH2, LUZP4, MAGEA1, MAGEA8, MAGEA9, MAGEA9B, MAGEB1, MAGEB10, MAGEB16, MAGEB17, MAGEB18, MAGEB5, MAGEC3, MAGED1, MAGED2, MAGED4, MAGED4B, MAGEE1, MAGEH1, MAGIX, MAGT1, MAMLD1, MAOA, MAOB, MAP3K15, MAP7D2, MAP7D3, MBNL3, MBTPS2, MCF2, MCTS1, MECP2, MED12, MID1, MID1IP1, MID2, MORC4, MORF4L2, MOSPD1, MOSPD2, MPP1, MSL3, MSN, MTCP1, MTM1, MTMR1, MTMR8, MXRA5, NAA10, NALF2, NAP1L2, NAP1L3, NBDY, NCBP2L, NDP, NDUFA1, NDUFB11, NEXMIF, NHS, NHSL2, NKAP, NKRF, NLGN3, NLGN4X, NONO, NOX1, NR0B1, NRK, NUDT10, NUDT11, NUP62CL, NXF3, NXT2, NYX, OCRL, OFD1, OGT, OPHN1, OPN1MW, OPN1MW2, OTUD5, P2RY4, P2RY8, PABIR2, PABIR3, PABPC5, PAGE4, PAGE5, PAK3, PBDC1, PCDH19, PCYT1B, PDHA1, PDK3, PDZD4, PFKFB1, PGK1, PGRMC1, PHEX, PHF6, PHF8, PHKA1, PHKA2, PIGA, PIM2, PIN4, PIR, PJA1, PLAC1, PLCXD1, PLP2, PLS3, PLXNA3, PLXNB3, PNCK, PNMA3, PNMA6A, PNMA6E, PNPLA4, POLA1, PORCN, POU3F4, PPEF1, PPP1R2C, PPP1R3F, PPP2R3B, PQBP1, PRAF2, PRDX4, PRICKLE3, PRKX, PRPS1, PRPS2, PRR32, PRRG1, PTCHD1, PUDP, PWWP3B, RAB33A, RAB40A, RAB40AL, RAB9A, RAB9B, RADX, RAI2, RAP2C, RBBP7, RBM10, RBM3, RBM41, RBMX, RBMX2, RENBP, REPS2, RIBC1, RLIM, RNF113A, RNF128, RP2, RPA4, RPGR, RPL10, RPL36A, RPL36A-HNRNPH2, RPL39, RPS4X, RPS6KA3, RPS6KA6, RRAGB, RS1, RTL3, RTL5, RTL8A, RTL8B, RTL8C, RTL9, SAGE1, SASH3, SAT1, SCML1, SCML2, SEPTIN6, SERTM2, SH2D1A, SH3BGRL, SH3KBP1, SHOX, SHROOM2, SHROOM4, SLC10A3, SLC16A2, SLC25A14, SLC25A43, SLC25A5, SLC25A53, SLC25A6, SLC35A2, SLC38A5, SLC6A8, SLC7A3, SLC9A6, SLC9A7, SLITRK2, SLITRK4, SMARCA1, SMIM10, SMIM10L2A, SMIM10L2B, SMS, SNX12, SOWAHD, SOX3, SPACA5B, SPANXC, SPANXD, SPANXN2, SPANXN3, SPANXN5, SPIN2A, SPIN2B, SPIN3, SPIN4, SPRY3, SRPK3, SRPX, SRPX2, SSR4, SSX3, SSX4B, STAG2, STARD8, STEEP1, STK26, STS, SUPT20HL1, SUPT20HL2, SUV39H1, SYAP1, SYN1, SYP, SYTL4, SYTL5, TAB3, TAF1, TAF7L, TAF9B, TBC1D25, TBC1D8B, TBL1X, TCEAL1, TCEAL3, TCEAL4, TCEAL7, TCEAL8, TCEAL9, TCEANC, TENM1, TEX13A, TEX13B, TFDP3, TFE3, THOC2, TIMM17B, TIMM8A, TIMP1, TKTL1, TMEM164, TMEM185A, TMEM187, TMEM255A, TMEM47, TMLHE, TMSB15A, TMSB15B, TMSB4X, TRAPPC2, TRMT2B, TRO, TRPC5OS, TSC22D3, TSPAN6, TSPAN7, TSPYL2, TSR2, TXLNG, UBA1, UBE2A, UBE2NL, UBL4A, UBQLN2, UPF3B, UPRT, USP11, USP26, USP51, USP9X, UTP14A, UXT, VAMP7, VBP1, VCF2, VCX, VCX2, VCX3A, VCX3B, VEGFD, VGLL1, VMA21, VSIG1, WAS, WDR13, WDR44, WDR45, WNK3, WWC3, XAGE3, XG, XIAP, XK, XKRX, XPNPEP2, YIPF6, ZBED1, ZBTB33, ZC3H12B, ZC4H2, ZCCHC12, ZCCHC13, ZCCHC18, ZDHHC15, ZDHHC9, ZFX, ZIC3, ZMAT1, ZMYM3, ZNF157, ZNF182, ZNF185, ZNF275, ZNF280C, ZNF41, ZNF449, ZNF630, ZNF711, ZNF75D, ZNF81, ZRSR2, ZXDA, ZXDB
Column: Table13.XLSX-KS_VS_NF_X-SYMBOL
Caption: Click here for additional data file

Genes (11): DDX3Y, EIF1AY, KDM5D, NLGN4Y, SPRY3, TBL1Y, TMSB4Y, USP9Y, UTY, VCY, ZFY
Column: Table13.XLSX-KS_VS_NM_Y-ENSG00000129824
Caption: Click here for additional data file

Genes (38): ARAF, ARHGAP4, ATP6AP2, CD99L2, DYNLT3, ELK1, FAM156B, G6PD, GRPR, GSPT2, HCCS, HMGN5, IL13RA1, LAGE3, MCTS1, MED12, MOSPD1, OGT, PLS3, RAB9A, RRAGB, SAT1, SLC25A43, SLC35A2, SMARCA1, SPIN3, TBC1D8B, TCEAL4, TIMM8A, TIMP1, TRO, TSPYL2, UBQLN2, WDR13, WDR44, ZBTB33, ZDHHC9, ZNF711
Column: Table16.XLSX-XCI-enriched-Unnamed_9
Caption: Click here for additional data file

Genes (64): AIFM1, AP1S2, ARAF, ARHGAP4, ARMCX5, ATP11C, ATP6AP1, ATP6AP2, BEX2, BEX3, CD99L2, CFP, CMC4, CYSLTR1, DYNLT3, ELK1, EOLA2, FAM156B, FAM50A, G6PD, GDI1, GK, GRPR, GSPT2, GTF3C6, HCCS, HMGN5, IL13RA1, INTS6L, LAGE3, MCTS1, MED12, MMGT1, MOSPD1, NEXMIF, OGT, PLS3, RAB9A, RADX, RRAGB, RTL8C, SAT1, SATL1, SLC25A43, SLC35A2, SMARCA1, SPIN3, STK26, SYN1, TBC1D8B, TCEAL2, TCEAL4, TIMM8A, TIMP1, TMEM164, TRO, TSPYL2, UBQLN2, UXT, WDR13, WDR44, ZBTB33, ZDHHC9, ZNF711
Column: Table16.XLSX-工作表2-Unnamed_0
Caption: Click here for additional data file

Genes (6): DDX3Y, NLGN4Y, TMSB4Y, USP9Y, UTY, ZFY
Column: Table16.XLSX-Y-enriched-CYorf15B
Caption: Click here for additional data file

Genes (7): ASMTL, CD99, DHRSX, GTPBP6, P2RY8, PLCXD1, SLC25A6
Column: Table16.XLSX-PAR-enriched-Unnamed_1; Table16.XLSX-PAR-enriched-Unnamed_10
Caption: Click here for additional data file

Genes (35): BCOR, CASK, DDX3X, EIF1AX, EIF2S3, FAM120C, FUNDC1, GPC4, IDS, ITM2A, KDM5C, KDM6A, KIF4A, MAGEA1, MORF4L2, MPP1, PDK3, PGK1, PIM2, PNPLA4, PPP2R3B, PRDX4, PRKX, SLC25A14, SSR4, SYAP1, TAF1, TSC22D3, TXLNG, UPRT, USP9X, WNK3, WWC3, ZFX, ZRSR2
Column: Table16.XLSX-XCIE-enriched-Unnamed_9
Caption: Click here for additional data file

Genes (38): BCOR, CASK, DDX3X, EIF1AX, EIF2S3, FAM120C, FUNDC1, GPC4, IDS, IL2RG, ITM2A, KDM5C, KDM6A, KIF4A, MAGEE1, MORF4L2, MPP1, PDK3, PGK1, PIM2, PNPLA4, PPP2R3B, PRDX4, PRKX, PUDP, SEPTIN6, SLC25A14, SSR4, SYAP1, TAF1, TASL, TSC22D3, TXLNG, UPRT, USP9X, WWC3, ZFX, ZRSR2
Column: Table16.XLSX-Sheet1-AK000470
Caption: Click here for additional data file

Genes (15): BCOR, CASK, DDX3X, EIF2S3, FAM120C, GPC4, ITM2A, KDM6A, MAGEA1, PPP2R3B, SSR4, TAF1, TSC22D3, WWC3, ZFX
Column: Table16.XLSX-Sheet1-Unnamed_9
Caption: Click here for additional data file

Paper: PMC10083376 (part 2 of 2)
